Gene lists read by software from the paper's tables and supplementary files (Rummagene). Names were converted to human gene symbols, whatever the organism studied; row order is not kept.

Genes (13): CTLA4, TGFBR1, TPP1, IFIH1, IL21, TGFBR2, IRF7, DOCK2, NLRC4, BCL10, STAT4, NFKB1, INO80
Column: fimmu-06-00142.nxml--Predicted_PID_gene_candidate
Caption: retrospectively demonstrated the utility of this approach for identifying novel candidate PID genes, with 2**1**  New PID genes predicted from the list of novel PID-candidate genesCARD11MYD88IL21RICOSTBK1NFKBIANOD2CD40TINF2CHD7C8BACTBRAC2STAT3TBX1FADD

Genes (16): TBK1, CARD11, TBX1, C8B, IL21R, CD40, MYD88, FADD, ACTB, STAT3, NFKBIA, RAC2, ICOS, CHD7, TINF2, NOD2
Column: fimmu-06-00142.nxml--Known_PID_gene_candidate

Genes (194): NOP10, CD3G, SH3BP2, FADD, LIG4, C1QC, CXCR4, NCF1, NHP2, PRKCD, CYBB, TBK1, CD79B, SH2D1A, VPS45, DCLRE1C, RFXAP, CD27, CARD11, C8B, IL2RG, CD46, NLRP12, NLRP3, ACTB, CHD7, STAT1, TNFRSF4, ACP5, XIAP, PNP, TINF2, LCK, IL12RB1, TBX1, PSMB8, IFNGR1, BTK, PRF1, SAMHD1, ZAP70, MYD88, ITCH, JAK3, NCF2, SLC46A1, CIITA, MAGT1, CARD14, CD40, SMARCAL1, ORAI1, STAT5B, TNFRSF1A, CFP, NFKB2, CFH, STX11, CFHR3, CASP8, RHOH, C1R, CSF2RA, AP3B1, SP110, MS4A1, IL10, IKBKG, LRBA, CARD9, C1QB, IFNGR2, WAS, FERMT3, C1QA, TLR3, IL10RB, CYBA, C6, PIK3R1, CASP10, TAP2, IL17RA, RAB27A, CD3D, IRF8, AIRE, MCM4, CD79A, C3, ITGB2, TCF3, TAPBP, DNMT3B, SBDS, IL12B, TNFRSF13B, BLM, MASP2, NFKBIA, IKBKB, TREX1, C4A, TAP1, RAG2, TRAF3IP2, IL2RA, TCN2, C5, UNC93B1, CD40LG, BLNK, RNASEH2B, TNFRSF13C, STAT3, FOXN1, ADAR, RAC2, ITK, ZBTB24, RFXANK, GFI1, CFI, CFD, AK2, TYK2, TICAM1, NOD2, MALT1, PLCG2, CD19, CR2, WIPF1, MTHFD1, C4B, NBN, IRAK4, ISG15, FPR1, IL21R, TERT, MASP1, STAT2, DOCK8, NCF4, IKZF1, AICDA, ICOS, CD59, RFX5, HAX1, PTPRC, FASLG, CEBPE, RNF168, SERPING1, RBCK1, UNG, TRAF3, GATA2, CD8A, THBD, CD81, POLE, NCOR2, RAG1, ATM, SEMA3E, TMC8, LYST, IGLL1, CFHR1, FOXP3, IL1RN, MVK, PMS2, ADA, CORO1A, FAS, ELANE, APOL1, STXBP2, UNC119, MEFV, PIK3CD, CTSC, C7, STIM1, FCN3, UNC13D, MRE11, PSTPIP1, STK4, CD3E
Column: Table_2.XLSX-Sheet1-Known_PID_gene
Caption: and described in terms of their relatedness to their biologically closest PID gene (Table **S2**)  Proposed novel candidate PID genes. The end result of this study is shown in 3,110 novel candidate PID-causing genes predicted in silico (column A). Column B corresponds to the known PID gene closest to the predicted novel PID gene. Other categories, by column: (C) biological distance between the known and predicted PID genes; (D) the rank of the predicted PID gene in the connectome of the known PID gene; (E) p-value for biological proximity of the predicted PID gene in the connectome of the known PID gene; (F) the predicted route (i.e., the genes on the shortest predicted route) between the known and predicted PID genes; and (G) the degrees of separation (i.e., the number of direct connections on the route) between the known and predicted PID genes  Click here for additional data file

Paper: PMC4381650
